Paper: PMC3711617
Source: Rummagene, which extracts columns of genes from supplementary tables. Genes are given as human symbols even where the study used another organism, and not in the table's order.

Column: v1.xml-Table_3-Gene_Name
Genes (22): ABCC1 ACE ADM ANKRD49 CDC42BPA COMT CTLA4 CYP1A1 CYP1B1 CYP2E1 DGKG ESR1 FMO2 IL12A IL18 IL4R MSH3 PTGS2 SNX29 TDG TNFRSF17 VEGFA

Column: v1.xml-Table_5-Gene_Name
Genes (11): CAT CHGA CHST3 CYP2D6 FMO2 POLE POLH RAD50 SLC13A1 SLCO1B1 WWOX
